Paper: PMC6750766
Gene lists read by software from the paper's tables and supplementary files (Rummagene). Names were converted to human gene symbols, whatever the organism studied; row order is not kept.

Column: NIHMS1538150-supplement-3.xls-Table_S10_Disease_gene_associa-Table_S10_Disease_gene_association_Related_to_Fig_2
Caption: risk gene TSSs are within 100 kb of an a.RE or r.RE (Figure S6; **Table S10**)
Genes (99): ADNP, ANK2, ANKRD11, AP2S1, ARID1B, ASH1L, ASXL3, BCL11A, CACNA1E, CACNA2D3, CELF4, CHD2, CHD8, CORO1A, CREBBP, CTNNB1, DEAF1, DIP2A, DNMT3A, DPYSL2, DSCAM, DYNC1H1, DYRK1A, ELAVL3, FOXP1, FOXP2, GABRB2, GABRB3, GFAP, GIGYF1, GNAI1, GRIA2, GRIN2B, HDLBP, HECTD4, IRF2BPL, KCNMA1, KCNQ3, KDM6B, KIAA0232, KMT2C, KMT2E, KMT5B, LDB1, LRRC4C, MAP1A, MBD5, MED13L, MKX, MYT1L, NACC1, NCOA1, NR3C2, NRXN1, NSD1, NUP155, PAX5, PHF12, PHF2, PHF21A, POGZ, PPP1R9B, PPP2R5D, PPP5C, PRR12, PTEN, PTK7, RFX3, RORB, SATB1, SCN1A, SCN2A, SETD5, SHANK2, SHANK3, SIN3A, SKI, SLC6A1, SMARCC2, SPAST, SRPRA, STXBP1, SYNGAP1, TAOK1, TBL1XR1, TBR1, TCF20, TCF4, TCF7L2, TEK, TLK2, TM9SF4, TRAF7, TRIM23, TRIP12, UBR1, VEZF1, WAC, ZMYND8
